Paper: PMC12414659
Gene lists read by software from the paper's tables and supplementary files (Rummagene). Names were converted to human gene symbols, whatever the organism studied; row order is not kept.

Column: mmc2.xlsx-Table_S1-Causal_Gene
Genes (112): ABCC8, ACTG2, ACVRL1, ALPL, APC, BAG3, BICRA, BLNK, BMPR2, BRAF, BRCA2, CACNA1S, CDKN1B, CFAP300, CFTR, CLCN2, COL1A2, COL3A1, COL4A3, COL4A5, COL5A1, COL5A2, CREBBP, CRELD1, DHCR7, DMD, DNAH9, FBN1, FH, FHOD3, FLNC, FLT4, FOXC2, GABRA5, GAPVD1, GATA6, GTPBP3, HCN1, HCN2, HNF1A, INF2, KIF20A, KIF22, KMT2C, KRIT1, LDLR, LMNA, LORICRIN, LZTR1, MEFV, MFAP5, MSH6, MYBPC3, MYH7, MYL2, MYL3, MYLK, MYPN, NBN, NF1, NOTCH2, NOTCH3, PALB2, PDE11A, PDX1, PKD1, PKHD1, PKP2, PLN, PMS2, PRNP, PROS1, PTCH1, PTEN, RAF1, RBCK1, RBM20, RBMX, REN, RRAS, RYR1, SCN1A, SCN5A, SCNN1G, SDHB, SDHD, SLC25A24, SLC26A3, SLC3A1, SMAD3, SMAD6, SORL1, STAT1, STK36, SYK, TBX19, TGFBR1, TGFBR2, TGFBR3, TNFAIP3, TNFRSF1A, TNNI3K, TNNT2, TOR1A, TRIO, TSC2, TSHR, TTN, TTR, UROD, VHL, WDR11
